Gene lists read by software from the paper's tables and supplementary files (Rummagene). Names were converted to human gene symbols, whatever the organism studied; row order is not kept.

Genes (6): CTSG, HERC2, SLC24A5, SLC45A2, TEAD1, TYR
Column: 12885_2020_Article_7485.nxml--Gene
Caption: Genotyping results are summarized in Table **3**  Allelic and genotypic frequencies of TYR rs1126809, HERC2 rs1129038, SLC24A5 rs1426654, SLC45A2 rs16891982 variantsTYRGAAAHERC2GGSLC24A5SLC45A2CGCC

Paper: PMC7650158
